Paper: PMC13754745
Source: Rummagene, which extracts columns of genes from supplementary tables. Genes are given as human symbols even where the study used another organism, and not in the table's order.

Column: Table2.xlsx-Table_S1_RBP_candidates-Gene_symbol; Table2.xlsx-Table_S1_RBP_candidates-Ensembl_ID
Genes (28): TRMT2A, TRA2A, IREB2, QKI, RC3H1, ZC3H15, TTC14, RPS3, RBM39, FMR1, PABPC1L, TUT1, CPEB3, TIA1, UHMK1, RBM47, RBM12B, ZRANB2, ZFR2, TLR2, PAN3, YTHDF3, RBMS1, CPEB2, ZFR, KRR1, DUS3L, MBNL1
